Gene lists read by software from the paper's tables and supplementary files (Rummagene). Names were converted to human gene symbols, whatever the organism studied; row order is not kept.

Genes (2124): SLC25A45, HLA-DMA, GNB3, HEATR1, DMAP1, TMEM139, CDK2AP1, COQ4, TRMT6, IFITM3, CUTA, DCAF6, RNF185, TOM1L1, PRPF18, MYL5, ZSWIM5, PCDHB8, MEI4, ZFP30, BEND7, CHAD, AFG2B, EPB41L2, INPP5A, MCCC1, BIN2, GNAQ, CDC42BPA, CCSER2, FKBP4, GALNT7, CREBL2, MRPL30, RCHY1, RPS2, GOLGA6L2, LPAR2, PRSS55, CENPM, SUOX, FAM13B, ATP6V1C1, RAG1, VMO1, GNLY, ZNF225, GPN3, CDKN2AIP, TFAP2A, SERPINA3, HECW2, HLA-A, SLC7A2, PRAM1, ZNF189, CCNC, UGP2, APOL2, RIC8B, VEGFD, ZC3H7A, WASHC3, TRAPPC8, NCOR1, RPL29, CEP20, TIMP3, PSMD7, RGS14, DHFR2, PRPS2, VAV3, IFT54, ARHGEF9, BRAP, COL6A2, URB1, FASTKD3, ADAMTS9, SHROOM2, ANKRD28, COX11, LIMS1, NUCLEOLIN, DYNC1I2, ZNF2, BACH1, C6orf62, MRPS14, PTK6, KCNJ5, SPAG9, CEPT1, ZFAND1, PTPN4, PEAK3, KCMF1, NCR3LG1, HELQ, SURF4, CDKN1B, BTN2A2, PDCL, H2AX, SYT15, MMUT, FXYD3, JAK1, RHOBTB3, VMA12, IST1, ZSCAN16, WEE1, RARS2, NME1, MLLT10, SLC25A48, MAPK8IP1, AMY2B, LOXL1, TULP4, MARCHF9, GHR, MGAT4A, STAT3, CHPT1, RASGRP2, RTL8A, MPC2, PYROXD1, SEMA5A, DNAAF10, TXNDC12, BRD10, KDM1B, PTP4A2, C10orf105, CENPW, ZNF480, ABCC4, COPS4, SEC23A, TBX6, GAREM1, TMEM220, TXNDC9, HAVCR1, BLOC1S5, USP24, RNF170, SLC25A44, FKBP11, CPEB4, ASXL2, FASLG, COQ7, KIAA1328, BORCS6, PKN2, ZNF408, MSRB1, PRPSAP2, TOMM40, ARSB, C6orf89, UFL1, RANBP6, TACC1, PTPRG, ATPSCKMT, REV3L, EXOC6, CAT, METTL4, BRD3OS, ITGA9, GLOD4, WDR11, TAF9B, HNRNPL, PMS2, LRFN1, MARF1, FLRT3, SUCO, PSMB9, ANKRD33B, TXNIP, TTI2, CHD4, COPG2, PLAAT4, S100A11, MXI1, SLC67A2, STAT5B, GBE1, ATP7B, CTU2, ARFGEF3, ZNF627, SPOCK1, LENG9, ZNF704, SSRP1, DBT, RAB14, MYO6, SPOPL, PSMD2, KRT17, ZNF470, TRIM10, KLKB1, URB2, LRSAM1, CEP68, TMEM200A, THRA, RAC3, ATOSA, MCRIP2, ASB7, SPAG8, PTGDR, AASDH, ENPP5, ETF1, APPBP2, GIN1, PRKAG1, ARHGAP42, ARHGAP12, CTDSPL2, EML4, PRNP, ZNF783, KLC4, RSPH3, SLC2A6, HSPA5, C1QTNF6, PRKAA1, CDK2AP2, RNF19B, EFCAB14, TOP1, HMGN3, MRPL45, DUSP28, MSRA, C11orf21, S1PR1, RECK, NFE2L1, NPEPL1, FNIP1, LIFR, SCRN2, RABGAP1, PAOX, HYCC2, CERKL, CD2, PRMT7, ARF4, RHEX, ATP5F1A, CDCA3, BOP1, SNX29, ZHX1, ZNF181, SASH1, DDX1, MRPS12, TP53AIP1, SLC22A14, FBXO8, ZNF709, GOLGA8N, ACBD5, TCEANC2, ZNF626, AKR1A1, ZNF224, BCAR3, AGPAT2, LDAH, NUBP1, YTHDC2, VPS52, PLGLB1, CTSW, PTPRN, ARFGAP1, MICU2, EPS8, CD164, INVS, ITGAL, LRP6, S100Z, GCNT2, C19orf25, C11orf24, UNC13B, ECT2, SNAP29, ECH1, OSBPL10, SLC39A14, DDHD2, SMIM24, MESD, HDHD3, KLHDC2, RNF20, SLC12A6, PLEKHA2, EIF4EBP2, SP1, NICOL1, MSH5, INO80E, CEBPE, SWAP70, GART, BTBD9, NEK7, DPP8, FHL2, LST1, NFYC, VTA1, DPY19L1, LEPROT, TAPBP, TNFRSF19, DUSP11, DIP2B, PRDX3, CCNDBP1, SAR1B, OCM, CREBRF, CLTB, NQO2, CCT5, BZW1, GOLPH3L, PEX19, ING3, PCYOX1, OS9, DTX2, BLTP1, ARFIP1, SERINC1, BTRC, KPNA4, DIP2C, ZCCHC14, ERICH6, ACADL, TBC1D19, CCDC85A, MS4A4E, ZFAND2B, RAD17, DLD, VANGL1, S100A6, FOSL2, CHRM3, MARCHF5, CHUK, ZNF106, TMLHE, PLEKHF2, NHERF4, GIT2, IMPA2, IRAK1BP1, MMAB, ZKSCAN8, ANKRD42, STX17, UFSP2, ITGA6, PYHIN1, PXT1, PIGB, CEP162, DENND1A, RFK, NUTF2, MCM2, RAD50, SHISAL2A, ANK3, PRP4K, SYNM, ANKRD46, SPOP, APC, KIF2A, DHRS7B, PCDHGB2, LY6G5C, RAB5B, LRRC59, RHBDD3, NCOR2, FOXO4, PEX12, GLUD2, PCMTD2, HSPA2, AFTPH, MINDY2, PCM1, ACOX1, LIPG, ACO2, CAPN13, PIGF, LRRC42, NUMBL, USP30, STEAP1, BROX, IKZF5, ABCG5, LMBRD1, WDR17, PLEKHM3, RPS19, SNX7, PCOLCE, WASHC1, ZYG11B, LDLRAD4, PDSS2, FAM8A1, AKAP9, SLC11A2, PSMC4, ADCY9, KLHL8, KBTBD7, FUOM, NAT8, PAK1, CDKAL1, VPS35L, SLC25A25, TCAIM, TYW3, GORASP2, KLHL27, PIERCE2, ALG10B, IQCH, TMEM164, STEAP2, GLYR1, ADPRHL1, MBTD1, CCL14, ARID4A, CCDC152, MGST2, TESPA1, CRPPA, ARHGEF28, TEDC2, ECPAS, ZNF14, RAPGEF2, WARS2, BAIAP2L2, PFDN2, C1orf74, SPATC1L, MEF2A, ZNF836, ZHX2, ARF6, FAM120B, INPP5F, SEM1, LDLRAD3, COG6, RPGRIP1, SRBD1, MTNAP1, LAMTOR5, ZNF718, INHA, TMEM209, WDR1, EZR, YTHDC1, RGL1, SLC6A13, FRK, CD244, RHOXF1, CCL26, PRR33, AZIN2, CILK1, TMEM170B, ATP2B2, CEBPG, ZNF45, B3GNT2, ACVR2A, NEO1, C1R, ZSCAN25, RPP30, AKAP6, TMED8, PAFAH2, PANK1, CDC23, RB1, HK2, CTBP2, TIPE2, NDUFS1, PURA, RTCA, IWS1, HK1, DAPK3, GPRC5A, KIRREL1, BCKDHB, RRAGD, BCL2L13, ZNF429, UGGT1, ACER2, RUFY2, TEX19, PLSCR4, LAT2, PARS2, UBR2, RETSAT, KRT72, MINDY3, SLC30A9, DBR1, GOLT1B, MAP3K5, MORF4L2, SAMD15, BBS9, MAPDA, GSKIP, PLXDC2, NCS1, PCDH11X, WDR72, MON2, MAIP1, RNF13, NIPSNAP1, ZC3H12C, PNPLA7, LAGE3, TBC1D4, ABHD17B, KLF11, UXS1, IL11RA, DCAF12, ZNRF2, CDC14B, PKNOX1, MRS2, ZNF484, PABIR1, ATXN7L3B, NAT14, SND1, DMXL1, SEC24A, ARVCF, LYL1, DPEP2, MRPS35, NR3C2, SOCS3, PLPPR2, ZNF579, SERPINE1, UBE2C, TLR3, CATSPER3, SKIC3, NCOA1, AFG1L, TBCEL, CFAP418, ELP2, C1orf50, UBL3, AGL, DYNC2H1, YPEL3, TINF2, TES, KBTBD6, ANKS1A, NEBL, JMJD1C, TMEM38B, MFAP3L, ELMOD2, EHHADH, FEM1C, NR1D2, HSPBAP1, ARHGAP27, SNX2, GCLC, KAT6B, RIN1, LRIG3, COMMD10, TRUB1, CADM1, ZNF691, SEMA6C, TGM1, CRELD2, PLXNA4, SPATA21, METTL14, MYO9A, CSNK1E, DENND10, DTWD2, ACCS, SSR3, STT3A, PSIP1, RPLP2, FUT6, HBP1, PEX1, GABPB1, LIMA1, CALCOCO2, ZC3H6, VTI1B, ZNF845, CKAP5, SNX30, LAMB3, RPRD2, ZFP69B, PEDS1, ZNF253, PEX11G, HPS1, PCCA, BECN2, RBBP9, PIH1D2, SH3D19, KRTCAP3, RNF14, NOLC1, AASDHPPT, MAP2K5, DCPH1, TMEM62, DGUOK, CDC40, SNRPD3, FRYL, UBXN8, HOXC4, AGPAT5, RORA, PSMG2, ENPP4, TAAR1, NOXA1, STAMBPL1, DOCK1, ZNF543, KAT7, SLC17A3, MGAM, POLL, PTPRB, LRRC55, STK32C, SYNE1, MTO1, MIA2, FBXO21, TIMM21, LTC4S, CDV3, EFNA3, SOS1, ZNF572, ERLIN2, ZPR1, HBS1L, WDHD1, FECH, EIF2AK3, ZNF688, ATP1A1, NCSTN, CLEC12B, KIFAP3, FBXO43, DUOXA1, GIMAP6, STRN, PKP4, CLRN3, NHEJ1, RDX, GPATCH11, MIPEP, TAF5L, TMEM245, TMEM183A, GAB1, RASAL3, TMEM185B, PCGF5, TMCC3, CHD9, LSM14A, CSRNP3, RNF144A, KDM3B, KAT14, TATDN3, PNO1, PTAR1, ZMYND11, NCLN, ZNF318, PANX1, CLIC4, TARS3, PRXL2A, SEMA4F, SLC5A10, TTBK2, KLHDC9, BTN3A1, CDH26, RAP2A, LRRFIP1, KLHL9, CCDC73, MFSD8, COQ10A, MRPS10, CENPS, FBXL4, PPM1A, SLC25A28, RASGRF2, PODXL, SLC4A3, SLF2, LRATD2, UBE2D4, STK32B, CTDSPL, CACNB3, EXOC1, XYLB, PNRC2, ZNF618, SORBS2, FTO, PNPLA4, ACACA, FCHSD2, MCM4, ZNF740, USP33, SFT2D2, CTXN1, LNX2, RPTOR, SOCS1, CKAP4, MAP1B, SLC16A4, FADS1, ATM, HLA-F, HSDL1, JADE2, SUCLA2, SUGT1, CRYBA4, NDEL1, FAM234A, AIFM2, PSMD13, RNF8, SLC35A3, CHADL, TZMP1, SPTSSA, GRIN2D, MLXIPL, SPC24, ZFP90, CLTRN, TLCD1, TMTC4, ACAT1, PHYKPL, LYRM9, MMAA, SNX27, CCNG1, HSPA4L, TSHZ1, ABTB1, CHSY1, PSMG3, ATPAF2, KLLN, SOX6, IPO8, RCN1, TNFRSF18, OXR1, HSP90AA1, SEPTIN10, TRAPPC13, TRAPPC11, IL36R, NOP58, DDX59, QRSL1, XPO7, JOSD1, ERCC5, FGL2, MAB21L3, ORAI3, CIB1, FBXL17, FRA10AC1, IL1RAP, PLAAT2, GZMA, GPRIN3, SFTA2, MSTN, ATAD1, LTA4H, CALU, MTHFD2, TRHDE, SNX18, INIP, WLS, MAPRE2, APPL2, SMU1, PIGV, ZNF175, WDSUB1, POLR2C, ZNF792, KDSR, SLU7, SCRN3, ADAM22, MPP7, ZNF112, CXADR, OSBPL9, DIMT1, R3HDM4, HEXD, CARM1, ECHDC2, MRPS18A, ROR2, XPO5, THNSL1, RAB24, QSOX2, SAMD1, GPD1L, ZNF547, SLC38A9, PCSK6, LEO1, GTPBP4, TEX9, GPALPP1, PDCD4, PINK1, ZNF322, ITPR1, SEPTIN11, INKA1, BAG5, H2AZ2, SWT1, SLC17A5, GUCY2D, LCA5, PICALM, FAM219B, ATP10D, TMEM192, STAM, SHISAL1, LSG1, ANKRD40, ALDH9A1, LMTK2, PTPN3, BBS2, UPB1, MTFR1, CYSLTR1, ZXDA, MACO1, STXBP1, EPS15, PLS1, DFFB, COQ6, ADD3, SPG11, GALT, HSPA13, CASP8AP2, SLC60A2, ALG3, MED23, EIF4G1, ERBB3, DAG1, SMARCD3, SPATA6, ASPDH, GABPA, AKAP3, MRNIP, HIBCH, ECEL1, POFUT1, ARFGAP2, PGRMC1, INAVA, SWSAP1, FKBPL, PRORP, ELP1, MCM6, DEMA1, COMMD3, PAIP2B, MEGF9, CDADC1, NKAPD1, PAIP2, ICE2, TBC1D15, OSBPL1A, SNX3, WBP1L, GNPDA2, RELCH, SPIN1, SLC25A30, PTCD2, ASPG, CLIC5, LRMDA, MED11, FBXO3, MERTK, RAB11FIP2, PCYT2, ARHGEF12, RCBTB2, GPATCH4, KIF3A, NTAQ1, MAPK8, HYOU1, MCL1, GPANK1, POC1B, TBX2, TRAF3IP3, SLC35A5, NEK1, KLHL32, MPZL1, GAL3ST1, ABCA10, MTERF2, UGDH, RBMX2, PMM2, GARRE1, LYRM2, RANBP9, ERN1, ROGDI, AGO1, GPR160, CCL7, MTFMT, SIRT1, LRP12, SNRNP48, SPA17, NCOA2, GULP1, PPP1R3D, BLACAT1, ABL2, KITLG, UCK1, WDR31, TWNK, MPHOSPH8, PLEKHA7, AFG3L2, SNAPC2, RNF214, PANX2, MRPS9, TMEM44, PLCB2, GID4, PRIMPOL, DNAAF8, ARHGAP45, YAP1, CPO, NCOA4, RAN, FNIP2, CUL1, SPEF1, CDKL1, ZNF624, MIGA1, UBE2S, MKS1, DONSON, MYEF2, ILDR2, SSR4, MLF1, FCRL6, SH3PXD2B, TM9SF4, C10orf143, ARHGEF3, BLMH, PFKFB3, GPR82, LUZP1, DAZAP2, MYC, NBR1, CALCRL, THAP2, CRIM1, PPOX, APMAP, SLC50A1, FOXD4, CDK10, GRAMD1A, CLPX, HAGH, ISG20, RBM48, C2CD5, PPFIBP1, CANT1, AKR7L, ZNF329, SNX4, ETS2, PIK3C3, NOCT, PRIM1, MS4A14, YDJC, PHLDB2, SNAP23, TRMT1L, TP53BP2, CHMP4C, NLRC5, SHE, CLN3, NHLRC2, MMADHC, MACROD1, PNMA1, MTMR12, HOXC9, SLC1A5, MAPT, MRPL17, NUDT18, RCBTB1, LIN54, SYAP1, VSTM5, PHKB, CMTR2, WWP1, PATL2, RBL2, RRP1B, SLC35F2, NDUFC1, HLCS, PPP1R14B, DYM, PTTG1, ABCD3, ALDH8A1, PDLIM7, EEF1A1, CCNI2, TANC1, GUCA2B, OMA1, TTF1, FBXW4, CYB5R4, FAM185A, FBXO30, KIAA1958, ATXN1, KIAA1586, PTGR3, ILF2, ADHFE1, TINCR, GOLGA7, TUBA1C, POFUT3, ITPR3, SCAF8, NUDT1, PMPCB, SLC39A8, PTX3, TNFRSF14, NAPEPLD, PAQR5, CPT1A, ATOH7, VPS50, EID1, TMEM14A, TBL2, TMED10, CCNG2, GPRASP2, B3GALT9, TINAG, AP1AR, ST6GALNAC3, TREM1, EHBP1, ERMAP, ABCA4, ANKRD12, MAPK1, ZNF419, NUDT7, ARRDC3, SPAG16, GPT, ROBO3, RBBP8, TET2, RASAL2, SNRPN, CTSO, ACBD3, SH3GL1, AKAP11, EYA3, TNKS2, KIAA0825, TMEM135, AMDHD2, FNBP1L, MITD1, SEMA4B, PNKD, PMF1, RAB41, SYBU, ACSL1, ZNF787, VSIG10L, MIOX, RABGGTA, MUC12, PIP4K2B, LRRC1, DDX60, NKG7, ZNF420, ZCCHC4, EDNRB, TNFSF13, PPEF2, NCR3, KDR, TRIP4, SLC52A2, RPL38, IMPACT, CCL16, RBCK1, TNFSF12, COMT, CDK14, GIGYF2, CNNM3, KIF12, ARHGAP15, TADA1, RPN2, BBS10, KL, IQCK, MTMR10, VPS26C, ARRDC5, GPAT3, DCK, OSBPL8, PABPC4L, DDOST, EPHA4, SYNJ1, ZNF569, HMGN4, RARB, DIS3L, TRAF3, NSL1, CTU1, SLK, TDP2, IMMP2L, WDFY3, NLGN1, TBX21, CHMP3, ULK3, DECR2, TM6SF1, ARRDC4, RABL3, SLC44A3, CENPQ, TMEM252, SYTL1, SERPINB8, HSP90B1, C12orf71, MRPL44, TGFB1, DRAM1, FKTN, FBXO45, FARSB, HINT3, ATF7IP, GLB1, RNF41, GNG12, ZFP3, RBM43, FBXL3, HOMER1, CCT6A, BPNT2, STX12, MAPK15, MAP3K9, TRIM23, PSMB8, ACSM3, PHF11, SELENOP, ADORA2A, CDC42SE2, AGGF1, SOCS6, PRKCE, MAP3K13, LOXL2, DOP1A, SRM, CCDC121, ASAH1, ASPH, TLR4, ZNF134, CCNYL1, WDR45B, CABLES1, ZNF573, ABCF2, MBLAC2, BBS7, PHLDA3, ELK1, NOMO1, LRBA, ASXL3, THAP10, EXOC2, DCLRE1A, MRGBP, DNAJC28, MOB3B, HSPH1, MRPL16, KIF13A, SESTD1, ERO1B, PPP6C, SLC30A4, CYP7B1, TTC16, FBXO7, ZNF268, OGFRL1, HADHB, LGALS1, SLC16A1, TSR1, PNMA2, NPAT, KCTD14, LCLAT1, ALDH5A1, HIBADH, MAP3K4, GPBP1L1, XPOT, SAP30L, AARS1, ZBTB44, INAFM1, ACADM, SAA1, C18orf21, TMEM87B, CDK5R2, SUSD4, PRKACB, TMC8, WDR43, AMER1, NPC1, MYORG, ZNF555, ACAD11, TDRD7, TTC12, SART1, ZNF24, AGPAT1, GPX4, PLD1, ZBTB48, CD302, ELP4, FAT4, GATB, ZNF658, B3GAT3, OSMR, P3H1, NIT2, GNA12, ZNF780A, RNF38, AP1G1, CAPS2, ZBTB14, ANKIB1, ALDH6A1, PARG, TOMM70, VMAC, IFT70A, SETX, ITSN2, PDK2, LACC1, PATJ, SPATS2L, ADAM17, RFT1, PRAF2, HNRNPF, APLF, SURF1, MKKS, SLC25A27, PUS1, UBIAD1, SMARCAD1, MAT2B, NDUFB8, CHST13, ZNF713, LRCH1, SERPINF1, UTRN, MCM9, MARCHF8, MAP3K1, ADAMTS14, TSPYL1, FANK1, TBCK, HCN3, SEMA3D, NAT10, FKBP9, MAPK9, DENND4C, SLC17A1, SMARCA2, NBPF1, ZFAND6, XPR1, ZNF33A, COG2, ZNF641, RPS16, TTC19, CAMK2D, STARD8, CDS1, CARNMT1, ZNF510, PCDHGB5, GLYAT, PSME4, AGO2, FAM161A, SCAPER, SGCB, CD2AP, KAT5, ARL1, FRS3, CORO1A, KIF3B, GANAB, LRRC66, PLCL1, KLHL12, SETD3, EAF1, GNAS, PPIL6, ARHGAP32, CD247, ZMAT2, HCAR2, SSTR1, ZNF221, MOAP1, KIAA1549, ARRB1, CREG2, TANGO6, CFL1, ZNF264, MTFR1L, PHACTR2, CNOT6L, SLC40A1, MTAP, FAM171A1, PIERCE1, SLC25A46, CD44, MAPRE1, DNAJC27, SF3B4, STAP2, PSMD1, PHYH, TAOK3, FBXL5, SEC24D, VKORC1L1, EFNA4, ARID5A, BCL2, COMMD9, FLNB, LRRC3, DDX21, EXTL2, PTPRK, CHTF8, BRCC3, STXBP3, PTEN, ASH2L, ADCY10, HOOK1, UBQLN4, WASHC4, ZSWIM4, NUDT6, ZNF585A, CDKL2, DCAF8, EPM2A, LHFPL2, RNF111, PCLAF, NPAS2, C5orf46, BCL2L12, TRAM2, MANEA, PRELID3A, LRP10, EPB41L4A, GGCT, THUMPD1, PRKD1, ZC3H3, PEX3, RPRD1A, RAVER2, EPG5, RIN2, BANF1, AGTPBP1, FADS3, PALS1, MRPL2, AGFG1, GINM1, SCP2, YIPF4, TFAM, ARL14EP, SLC35A1, TLN2, OGFOD1, SRXN1, CLASP2, PLPBP, ATP2A2, FAM149B1, RAPGEFL1, AGPS, NDUFAF6, GALK2, GUCY1A1, FOCAD, MSH3, SPTLC3, PLAGL2, RMDN3, PEX7, WAC, PMM1, PCMT1, SNAPC3, SDHC, RNF121, SRSF9, IRS1, DRICH1, METTL24, C3orf62, FNDC3B, RAB27A, MAN1A1, ACSBG2, JPT1, ARL6, BICC1, SHPRH, HLF, RHD, FAM117B, ARK2N, NOP16, NCBP2, APOLD1, ACSL4, NME8, MBOAT2, MAP7, RASSF4, PRUNE2, GRB10, HMG20A, VPS4B, TEK, FDPS, TGFBR3, RASGRP3, SLC17A4, TUBA1B, WDR33, SLC7A5, BUD23, ZNF347, ARHGAP28, USP53, NAMPT, SLC60A1, ATG4C, CDK4, GHITM, DIAPH3, MSRB2, ARHGAP18, WDR7, ZEB1, GAPVD1, L2HGDH, CCM2, POM121C, BZW2, CLEC4F, MAPK14, EIF4E3, PAICS, ABRAXAS2, CWF19L2, RNF128, SMURF2, DNAAF4, ATP13A3, SPTBN1, PRAP1, UBE4B, LIAT1, PTPN13, REC8, TGFBR2, DCAF13, LHFPL7, ROM1, GGNBP2, TANC2, RBM18, SOWAHB, KIF21A, POP7, WASL, FITM2, ZNF136, SYPL1, PTPRF, SLC10A7, B4GALT2, DOCK4, PPM1D, SPRING1, FAM114A2, PLIN3, ANKS3, B3GALNT1, APBB1, SLC30A10, FAM3C, MCUR1, ZNF366, KRIT1, CEP104, RP9, CEMIP2, LEPR, ASIP, ZNF561, TFIP11, MMRN2, GNE, SYDE2, H3-3B, IDH1, PBX1, ECHDC1, ADH5, LEFTY1, CA2, HOXD10, GPR18, PDGFD, TBC1D5, FCHO2, DNAJB14, NT5DC1, RBM15B, CERT1, ZDHHC21, CADPS2, NMNAT1, ATF7IP2, LRRC46, ARL5A, EPC1, UBR1, ADD1, NIP7, AGR2, FPGT, THAP6, RMND5A, DDR1, GRSF1, SLC5A3, COQ8B, HOXD11, PHOSPHO2, FRAS1, PDCD5, QSOX1, MMP24, CDC42, TIMP1, ABHD12, PREPL, NCKAP5, NSMAF, VWF, NOC3L, CDON, PHF3, DMAC2L, MPEG1, FAM111A, ERCC4, GALNT15, SLC7A1, RAB21, XKR8, PITPNC1, CNOT6, MTM1, GZF1, TM9SF1, KANSL1L, MTHFSD, EDEM1, ZNF570, SYT8, IFIH1, OXER1, PIK3C2A, PARP1, C1QL1, AMOT, SH2D4A, STKLD1, TOPORS, ZZZ3, ABRAXAS1, LYRM7, HOXB9, TROAP, SYNRG, IBSP, VPS36, TM7SF3, POLK, EPB41L5, PCDHGA4, HES5, PHAF1, NANOS1, IFITM2, PDPK1, CCDC180, DIRAS2, ZBTB5, RAB29, CPPED1, SLC44A1, RPL28, KCNN3, RPL36, SARAF, GOPC, EXOC3L4, PPM1N, MORN5, DKC1, PLPP3, EIF4A3, YWHAZ, TNIP2, EFCAB12, CPT2, DDAH1, MRPL43, PIP5K1A, DNAJC16, ZNF611, DCDC2, RAB3IP, MAPK6, DNPH1, PTPRM, ZNF776, GOLM2, ORC4, DENND6A, ZNF76, EIF2S2, MPPE1, FBXO38, FAN1, VN1R1, CHMP5, FBXW2, PDIK1L, ATP5MK, AFG2A, PRELID3B, BEND3, EIF4EBP1, OPN3, ZNF292, GNB1L, CHDH, PLCL2, TIRAP, SGPP1, TGM5, KDM8, CFAP126, DNAAF1, FBXO34, TRIM6, ATP8A1, ARHGAP31, LSM12, DHRS3, ZNF583, ZNF703, CIROZ, OCIAD1, RMI1, M1AP, FRMD3, CCDC25, TLCD3A, MICOS10, DHRS12, YWHAG, YWHAQ, KLF12, REV1, MRPL36, SPRED3, HEATR5B, APOOL, FOXP3, ITPRID2, ZNF747, KCNJ1, SMDT1, SPIDR, EEF1E1, ZNF230, ZNF816, ADGRF5, SHROOM4, ARMC12, DMGDH, ORC3, TRAF6, ACP1, ATE1, VAMP3, SPATA33, ZBTB6, RNF145, VKORC1, NAV2, SHLD2, ZSCAN12, SECISBP2L, NIPAL3, KRTAP5-10, DESI2, TRAPPC2L, PTRH2, MBD5, PLRG1, SETDB1, NIPAL1, BPNT1, TFRC, RMDN1, PHF20, ST6GAL1, ZNF462, HIF1A, IL17D, PRMT3, AACS, ENTPD5, CLCN3, ZNRF3, METTL9, OR9Q1, IQGAP2, FAR2, TRMT61A, CPLANE2, LRRC8C, RHOT1, ACTR6, NUDT12, PPP1R3B, KLF3, DAGLA, DNAJA2, LIPA, COBL, TLR1, CDPF1, IVNS1ABP, LYLDT1, UBXN2B, FPR2, SMAD4, ZIK1, ACADSB, ADRM1, CCDC106, KLHL4, FMN1, DNAJB4, MMP12, GFM2, TMTC1, IFIT5, EFTUD2, TRAP1, LGALSL, IREB2, SNRPB, CHIC1, ERCC6L2, NMT2, GLE1, NUMB, UQCR11, CYSLTR2, ACTB, ZBED4, MTREX, CUL5, XBP1, CCDC186, POLR2H, NCAM1, LAMTOR3, KLHL11, ZNF697, STXBP4, KCTD11, HRCT1, GSTK1, LAPTM4B, C16orf54, FRMD4B, DIPK1C, BICRAL, TSNAXIP1, FAM78A, ASB8, FOXN2, ECD, PDIA6, TSSC4, ARHGAP24, PRMT1, TSPYL4, TMUB1, HADH, NSMCE4A, ZNF184, MRPL49, ZNF33B, SLC17A9, BTN3A3, ERI1, TAF6L, ACSM2B, TTLL11, RNASEL, LRRC37A2, RBM47, CENPN, NFIL3, SNX9, PPARA, DERL1, FREM2, PRKAA2, CRIP3, ETV1, CDH3, NCAPG2, SAAL1, VWA8, EIF5A, RIOK3, CSTF2T, NOMO2, AFF1, KIAA1671, EXT2, NUP98, AKAP10, ESYT1, TGM7, AKTIP, TST, ATP6V1B2, GASK1B, BCAS3, ZBTB38, ZNF772, UVRAG, RAI1, NIFK, SNX1, DNAI1, STAU1, PRR7, TMEM170A, B3GNT5, ERI2, DNAJB6, PEX11A, RAB18, ZNF416, LZIC, KCTD18, MRPL50, SMN1, CPNE7, FUZ, DHX57, AIMP1, VTI1A, ZBTB34, QPCTL, PAFAH1B3, TTC33, CNFN, LIN7C, NNT, SIKE1, ARHGAP19, CYFIP2, VPS26A, HDLBP, B4GALT7, MED21, OPHN1, ELP3, LYPLAL1, LATS1, SEL1L, AURKB, KLHDC3, NFX1, EMC9, PRMT9, ZFYVE9, LONRF3, TCP11L2, HADHA, ARMH3, HDAC4
Column: mmc4.xlsx-UniCox-id

Paper: PMC11180324
